Paper: PMC8202140
Source: Rummagene, which extracts columns of genes from supplementary tables. Genes are given as human symbols even where the study used another organism, and not in the table's order.

Column: glab075_suppl_supplementary_material.docx-0-Antibody
Caption: surgical procedure and a schematic design of the present study are shown in the **Supplementary Figure 1A**  Click here for additional data file
Genes (5): ADAM10, APP, BACE1, GAPDH, IDE
